Paper: PMC11059120
Source: Rummagene, which extracts columns of genes from supplementary tables. Genes are given as human symbols even where the study used another organism, and not in the table's order.

Column: mmc1.xlsx-Sheet2-Supplimentary_Table_2_List_of_Host_genes_being_targeted_by_all_the_Covid-19_viral_proteins
Genes (176): ABCF1, ACACA, AIP, ARGLU1, ARL6IP4, ARRB2, ATOX1, ATP5F1A, ATP5IF1, BOLA2, BUD31, CACYBP, CBR1, CCDC124, CFL1, CHERP, CNBP, COX17, CRKL, CSRP2, CSTB, CWC25, DDX17, DDX3X, DDX46, DDX5, DEK, DNAJC8, DUT, EEF1G, EEF2, EIF1AX, EIF5B, ENO1, ERH, EWSR1, FAM133B, FAM32A, FAU, FRA10AC1, FRG1, FUBP3, GAPDH, GNB1L, HMGA1, HMGB1, HMGB2, HMGB3, HMGN1, HMGN2, HMGN4, HNRNPK, HNRNPM, HSPA5, HSPA8, HSPA9, HSPD1, IBA57, KHSRP, LRRC59, LSM14A, LUC7L, LUC7L2, LUC7L3, LYAR, MANF, MAZ, MFAP1, MPG, MRPL14, MRPS12, NBDY, NOLC1, NONO, NOP58, NOSIP, NTPCR, PARK7, PARP1, PC, PCBP1, PCBP2, PCMT1, PDCD6, PDIA3, PELO, PHF6, PHGDH, PIN4, PPIA, PPIB, PPIL4, PRDX1, PRPF38B, PRPF40A, PTBP1, PUF60, RBM17, RBM39, RCC2, RP9, RPL10, RPL11, RPL13, RPL17, RPL22, RPL22L1, RPL23, RPL23A, RPL24, RPL28, RPL30, RPL31, RPL35, RPL37A, RPL38, RPL9, RPS10, RPS11, RPS12, RPS13, RPS14, RPS15, RPS15A, RPS16, RPS17, RPS18, RPS19, RPS2, RPS20, RPS23, RPS24, RPS25, RPS26, RPS27, RPS27A, RPS28, RPS29, RPS3, RPS3A, RPS4X, RPS5, RPS7, RPS9, RSRC2, RTF2, SERBP1, SERF2, SF1, SFPQ, SLC25A3, SLC25A5, SLC25A6, SNRNP27, SREK1IP1, SRP9, SRRM2, SRSF11, SRSF3, SUB1, TCOF1, TFAM, THYN1, TMA16, TMA7, TOP1, TUBB, TUBB8, TXN, TXNDC12, TXNDC5, U2AF2, U2SURP, UBA52, ZC3HAV1L, ZCCHC17

Column: mmc1.xlsx-Sheet5-Unnamed_0
Genes (170): ABCF1, ACACA, AIP, ARGLU1, ARL6IP4, ARRB2, ATOX1, ATP5F1A, ATP5IF1, BOLA2, BUD31, CACYBP, CBR1, CCDC124, CFL1, CHERP, CNBP, COX17, CRKL, CSRP2, CSTB, CWC25, DDX17, DDX3X, DDX46, DDX5, DEK, DNAJC8, DUT, EEF1G, EEF2, EIF1AX, EIF5B, ENO1, ERH, EWSR1, FAM133B, FAM32A, FAU, FRA10AC1, FRG1, FUBP3, GAPDH, GNB1L, HMGA1, HMGB1, HMGB2, HMGN1, HMGN2, HMGN4, HNRNPK, HNRNPM, HSPA5, HSPA8, HSPA9, HSPD1, KHSRP, LRRC59, LSM14A, LUC7L, LUC7L2, LUC7L3, LYAR, MANF, MAZ, MFAP1, MRPL14, MRPS12, NOLC1, NONO, NOP58, NOSIP, NTPCR, PARK7, PARP1, PC, PCBP1, PCBP2, PCMT1, PDIA3, PELO, PHF6, PHGDH, PIN4, PPIA, PPIB, PPIL4, PRDX1, PRPF38B, PRPF40A, PTBP1, PUF60, RBM17, RBM39, RCC2, RP9, RPL10, RPL11, RPL13, RPL17, RPL22, RPL22L1, RPL23, RPL23A, RPL24, RPL28, RPL30, RPL31, RPL35, RPL37A, RPL38, RPL9, RPS10, RPS11, RPS12, RPS13, RPS14, RPS15, RPS15A, RPS16, RPS17, RPS18, RPS19, RPS2, RPS20, RPS23, RPS24, RPS25, RPS26, RPS27, RPS27A, RPS28, RPS29, RPS3, RPS3A, RPS4X, RPS5, RPS7, RPS9, RSRC2, SERBP1, SERF2, SF1, SFPQ, SLC25A3, SLC25A5, SLC25A6, SNRNP27, SREK1IP1, SRP9, SRRM2, SRSF11, SRSF3, SUB1, TCOF1, TFAM, THYN1, TMA16, TMA7, TOP1, TUBB, TUBB8, TXN, TXNDC12, TXNDC5, U2AF2, U2SURP, UBA52, ZC3HAV1L, ZCCHC17
